Paper: PMC12873546
Gene lists read by software from the paper's tables and supplementary files (Rummagene). Names were converted to human gene symbols, whatever the organism studied; row order is not kept.

Column: Table1.xlsx-P3_VS_P2_up-P3_vs_P2
Genes (389): PLEK, GATAD2A, ARL6IP1, NPM3, PGP, EPN1, GAMT, EIF2D, CCDC97, USP24, OTUD6B, INTS7, NLN, MAP4K1, AGFG1, CIAO2A, CTR9, HIBADH, UBE2J1, PHF6, CDCA5, PUS7, EDC3, IKZF3, SLC37A4, COA3, WDR3, RABGAP1L, UTP4, DNAJC19, IRAG2, KIF15, TYMS, SBDS, TBCD, PCBP3, LSM4, SSU72, SEC62, ECI2, PIN1, MAD1L1, FLAD1, ACACA, PPP2R5C, MZB1, ATP5MG, ERGIC1, CHMP6, ISCU, SCAF1, USP15, STAU1, NDUFAF3, RRP15, NDUFA12, BASP1, MRPL19, DNAJA3, ZC3HC1, TPD52, FUNDC2, FAM131A, PRRC2A, PPP1R11, LRBA, PACSIN2, CLMN, MRPL4, BOP1, LIMS1, ENOPH1, NELFA, PPP2R5A, ZNRD2, WDR12, PSMB5, TK1, RIOX2, PGLYRP2, TIMM10, KIF11, FECH, PRRC2C, CHTOP, HNRNPH2, ADPGK, ENO3, FLNB, SLC25A4, KPNA4, PPP1R18, MAD2L1, DDX56, LSM12, RPP25, PWP2, IWS1, PPIE, S100A8, TMA16, MBD2, ATP6AP1, NOL11, HMGN5, TACC3, TSN, RCL1, ROMO1, DDI2, MRPS30, KIFC1, DTX3L, CKAP4, PEG10, PDHX, AP3D1, GEMIN5, FAIM, FKBP1A, TRIM72, EPS15L1, SRP54, LIG3, MBOAT7, GMIP, CDK6, FAM50A, WDR74, SERPINH1, ZNF326, PPP1R14B, PITHD1, NUP62, CD79A, HGH1, NUP188, MRPL53, ARIH1, AQR, CIAO1, GPS1, NAPG, ACTL6B, RDX, HMBS, CUL3, LANCL2, NOC3L, S100A13, DCUN1D1, MT-ND5, PDCD2L, NCK1, PEA15, C17orf75, MRPS31, CSNK2A2, SARS2, CUL2, APOC1, DNAJC2, GTF2F2, POMP, RPRD1A, RAB3GAP1, PAF1, RPRD2, MTA1, HDHD2, PM20D2, PEX19, PPP4C, ARFIP1, VAV1, DCP1A, TIMM50, CSTF3, IDE, PDLIM1, GNPDA1, ACSL3, REPIN1, CPT2, FASTKD4, LRIF1, GABPA, POU2F2, CTDSPL2, HTATIP2, SWAP70, POP1, TARS2, PCID2, SMS, GALNT2, BROX, ADI1, CNN3, NUDT4, UBE2C, UGDH, MRPS14, USP10, SCARB2, TXN2, DDX47, USP48, BTK, MCMBP, GCA, MAPK9, GK3, RBM28, CKS1B, FBLL1, NXF1, ATXN10, KRTCAP2, PEF1, HBA1, UBE2Z, ACTR1B, TP53BP1, DSC1, CSTA, PNPO, PIP, EXOSC10, CYBA, ECPAS, DNTTIP2, MAGEB2, CUL4A, DHX30, GTPBP4, STX4, LYAR, GABARAPL2, EEF1A2, CLUH, NCOA5, FADD, LAMTOR5, XPOT, NCLN, HSPBP1, MAP1S, SKIC3, VWA3B, MTHFD2, OARD1, NT5DC1, PDCD4, TIMM8A, NCBP2, UNC79, ZMAT2, CLPB, FAM114A1, PAFAH1B2, TUBB8, PRCP, ABT1, SP3, CARM1, PMPCA, SON, LEO1, BCKDHA, POLD2, S100A9, BRK1, PLD3, CPSF3, CHAMP1, REL, HSPA4L, NUDT16L1, CCDC50, CRNKL1, RRP12, PSPH, ST18, MYDGF, ADNP, DHX36, SMARCA4, UBE2S, PLCG2, GET4, SNX2, ILK, RNF20, TUBB4A, ALDH5A1, IGBP1, RPS6KA1, CSTF2, SCPEP1, AP2A2, JUP, EXOC4, ASL, CHORDC1, SKIC2, PFN3, LYPLAL1, RIC8A, AKAP13, ABCF2, TACO1, PICALM, QTRT1, MCCC1, PRPSAP1, XAB2, COLGALT1, CLIC4, SORD, ACO1, DNAAF5, VPS13C, SCAMP4, GDI1, USP47, MRPL27, GORASP2, ITPK1, BCCIP, LPCAT1, CELF1, NDUFB5, PGRMC1, BSPH1, SPCS1, UBQLN2, S100A7, STRBP, TBL3, CREG1, LAMTOR1, TIMCC, MYLK, MRPL11, TIGAR, DNAJC11, TCL1A, HIP1R, ZFR, TXNDC12, ATP6V0D1, NPTN, PPP4R2, HSPB1, GHITM, MRPL3, MRPS5, SRPRA, LDLR, PPP2R2A, XRCC1, SEC23A, NANS, GRIPAP1, UBE2T, MIEN1, SASH3, CDK5, RIDA, FUT8, MARCKS, CNOT1, PRPSAP2, TRAPPC1, ZC3H15, CSTF1, GLRX5, BPNT1, RPF2, LAGE3, PBK, SCFD1, TPTE, MRPL45, VAT1, ASF1A, SUMO3, SETD3

Column: Table1.xlsx-P3_VS_P2_dn-P3_vs_P2
Genes (319): OTULIN, SEC23A, NGEF, GMIP, PITRM1, HP, PAK4, OARD1, FUNDC2, C19orf12, LIG3, PTPRJ, NELFCD, CCL5, TPD52, FTSJ3, MAP1LC3B2, TSPAN14, CLUH, SLC15A2, CCDC22, RIOX2, ETFDH, MRPS5, CUL3, RDX, CCNB2, NUP62, PICALM, BLOC1S2, RFTN1, TSPYL2, HIBADH, PRPF31, COMMD10, MCMBP, SNX17, ALS2, GALE, TRAF1, NDRG1, S100A9, HLA-DRB4, EXOSC10, HLA-DPB1, GATAD2A, SEC24B, PNPO, TIMM50, ITM2B, H3C1, COMMD3, ZMAT2, SAR1B, MS4A10, OLFM4, LXN, MRPL27, ANKZF1, PPIE, NPM3, STAM2, TUBB8, AGO1, TTR, PFN3, IRF5, PRKCA, MRPS31, FAM131A, UBE2G1, ECPAS, GTPBP4, STEAP2, TPTE, PANK4, ATP5MG, RTCA, ANKS6, NCSTN, LANCL2, TRABD, ORM2, GIT1, AFM, ZBTB38, NANS, MRPS16, SLC17A1, HSPA4L, GLRX5, PMPCA, RIPOR2, CHORDC1, SNX2, EIF2B4, WAPL, POP1, TYMS, PARP14, EPN1, MBOAT7, PCBP3, FUT8, PRPSAP2, WDR3, LAMTOR1, PTGER4, TUBB4A, GDI1, GMEB1, UBE2S, PAF1, DDA1, PGLYRP2, RRP12, CREG1, CUL4A, ATP6V1H, ATP6AP1, USP15, CMC2, AAK1, BRK1, DKC1, FAM114A1, MYDGF, TOR1A, SPCS1, AHSA1, PPP2R5C, GK3, SMS, SCPEP1, KHDRBS1, NT5DC1, NT5C2, BCKDHA, PSPH, AKAP13, CD2AP, IGF2R, NPTN, PIN1, FAS, TK1, KPNA4, FRYL, DYNC1LI2, SON, MRPS34, FN3KRP, PAFAH1B2, YTHDF3, MAD1L1, MIF, KIF11, EEF1A2, PM20D2, IGBP1, FAM50A, CDK6, PPFIA2, GCA, PIK3C3, SERPINA3, TXNDC12, ZC3H15, ADPGK, USP47, COA3, CTSB, FN1, CD7, TRAPPC2L, GNPDA1, LSM4, OBP2B, SRPRA, GPS1, SNAPIN, UBE2Z, FADD, APOH, JUP, SELL, VAV1, DDX3Y, LRG1, RAB1B, MCU, ZNF462, NDUFB5, DTX3L, RPS6KA1, SUMO3, SRP54, GTF2F2, AP3D1, HNRNPH2, SPOCK2, FKBP1A, WNK1, CALCOCO2, CSTF3, REXO2, TPX2, XPOT, UBQLN2, CKAP4, DCUN1D1, PRCP, CD58, ZFR, ECHDC1, FIBP, DNAJC2, SERINC1, SYNE2, ENOPH1, HBB, TNNT1, HTATIP2, DCP1A, ORM1, ACO1, NUBP1, PTP4A2, UNC79, EPS15L1, PRKD2, SHOC2, PDCD2L, ILK, SEMG1, SCAMP4, USP9X, ROCK1, ACTR1B, CLPB, LRBA, GEMIN5, FAM81A, PPHLN1, PPCS, MYH10, ISCA2, BPNT1, MRPL19, OR2AJ1, SCFD1, INTS7, FBLL1, SSNA1, TIMCC, DDX47, LSM12, TRAPPC1, ACTBL2, UNC13D, MCRIP1, OR2AK2, LEO1, VWA3B, SLC43A3, KAT7, MAP1S, LAMTOR5, FBLN5, XAB2, PGP, ECI2, MYLK, RAB3GAP1, APOA2, SHPK, STK4, TF, HDAC6, S100A7, ITM2A, PPP2R2A, SZRD1, F11, EMG1, POLD3, MAD2L1, GOLGA3, GABARAPL2, APOB, PDCD4, HPX, CXCR4, TMEM165, TIGAR, DPP7, IDE, HBA1, APOC1, KNG1, GABPA, CTSH, CARM1, SF3B5, ABCF2, MTAP, DOCK4, STX4, CSNK2A2, BSPH1, NIT1, NAGA, ADI1, SERPING1, H3Y1, RNASET2, GORASP2, SASH3, AHSG
